Gene lists read by software from the paper's tables and supplementary files (Rummagene). Names were converted to human gene symbols, whatever the organism studied; row order is not kept.

Genes (8): PDE1C CAMK2D CAMK2A NKX2-3 RAB27A PDE1A SLC8A1 ACTB
Column: 41467_2025_62475_MOESM1_ESM.pdf-4-Genes

Genes (5): CAMK2D CAMK2A PDE1C PDE1A SLC8A1
Column: 41467_2025_62475_MOESM1_ESM.pdf-5-Genes; 41467_2025_62475_MOESM10_ESM.xlsx-Figure_3d-Unnamed_0; 41467_2025_62475_MOESM10_ESM.xlsx-Figure_3e-Unnamed_0; 41467_2025_62475_MOESM10_ESM.xlsx-Figure_3e-Unnamed_11; 41467_2025_62475_MOESM10_ESM.xlsx-Supplementary_Figure_9c-Unnamed_0

Paper: PMC12318036
